Source: Rummagene, which extracts columns of genes from supplementary tables. Genes are given as human symbols even where the study used another organism, and not in the table's order.

Genes (20): WNT3A TOP2A DDR1 KRT6A PKP3 COL3A1 SFN CDH1 KRT17 KLK7 CDK1 ITGA6 ECT2 MAD2L1 MMP7 SDC1 MMP9 DSP PLK1 KIF20A
Column: fmolb-11-1425422.nxml-TABLE_3-Hub_gene

Paper: PMC11371674
